Gene lists read by software from the paper's tables and supplementary files (Rummagene). Names were converted to human gene symbols, whatever the organism studied; row order is not kept.

Genes (10): HMMR, RACGAP1, KIF20A, PTTG1, UBE2C, CCNB2, PRC1, CDC20, TOP2A, NUSAP1
Column: ol-20-03-2645.nxml--Unnamed_1
Caption: both the co-expression network and the PPI network were selected as ‘real’ hub genes (**Table I**)  Common hub genes in the brown module from weighted gene co-expression network analysis in GSE89377 and PPI networkGeneTOP2ACDC20CCNB2PRC1UBE2CPTTG1KIF20AHMMRNUSAP1RACGAP1

Genes (331): UQCC2, PLAAT3, POC1A, RPL39L, SLC29A1, TFDP1, PRC1, KIF4A, FOS, POLE2, CBX2, AP1S1, TPR, KIF2C, DYNC2I2, CD1D, CEBPA, DBH, MPC1, CENPM, TUBB4B, MYO5C, NEU1, CHAF1B, SUV39H1, FANCG, BIN1, LRRC26, CALD1, ENPEP, COMT, SNRPB, CETN2, LSM4, HBB, MYC, GPR88, CDCA5, RPA3, MT1A, RACGAP1, FBXO8, UBE2T, CKAP2L, PUF60, CYC1, SKP2, BEX1, NCAPG, AGTR1, SAE1, CCT7, RAD51C, RNASEH2A, CDKN2A, ACACA, GPC3, SCGN, DIRAS3, CCNB2, PTTG1, ATP2A2, GSPT2, MCM4, PRSS3, PTDSS1, ILF2, TIMELESS, TUBA1B, SORBS1, MT1E, PTGS2, PLCG2, CCNE1, STIP1, PRIM1, FYN, H2AZ1, LDLR, RAI14, DNAJC9, TROAP, MT1M, CKS2, SNRPF, HLTF, CALU, PARP12, AKR1C2, PSMD10, H4C8, KIF20A, ECT2, JUN, CDCA8, CYP2E1, AOX1, CEBPD, PAXX, CHKA, TUBB, RPS7, HJURP, MAP1LC3A, HERC5, HMGN2, DCTPP1, CENPL, NEDD4L, MCM7, GSTA4, EFTUD2, MAD2L1, CSE1L, SH3D19, TUBG1, MT1F, SERPINA1, SETDB1, CRELD2, HSPH1, MT1G, RGMB, RAD51AP1, CTSO, UCK2, EGR1, PSMD2, CDK1, CDCA3, ADM, EXO1, C1R, CENPE, NEK2, SCAMP3, ADM2, LBR, TOR3A, TRAF2, CHEK1, GBA1, CENPA, TUBA1C, ADAM15, CDK6, C1S, MAGED1, CCL4L1, MAD2L2, CALM3, MASP1, UBE2C, PARP1, ACTL6A, CENPV, ZC3H3, TNFRSF1B, CENPF, CHTF18, RAD21, ATP1A1, ADRA1B, PHLDA1, CCND1, JUNB, FEN1, SAC3D1, ID1, PKN3, CDC45, WSB1, TOP2A, PSRC1, HMMR, NUP37, TIGD5, FLAD1, SPSB2, GTSE1, MAP2K3, SOCS3, EPHA2, NCAPD2, CTSB, FBXO5, AURKB, NEB, SFN, CDT1, POLQ, CDKN3, TIPARP, SF3B4, PLK4, SERF1B, CDC25A, ATP5MC1, PSMD4, DNAJB11, CDC20, DUSP23, RAB3IP, SNRNP25, SLC4A4, RRM1, LAP3, APEX2, NUSAP1, RFC5, SQLE, CDC25C, CDK5RAP2, ASF1B, MAFF, ATP1B1, EIF3B, INPPL1, NRG1, SWI5, MT1X, SMARCA2, PIM3, RRM2, FIRRM, CBR3, PSMB2, BST2, CDK4, TBC1D2B, DYNLT2B, TK1, PTPRF, TPX2, ASPM, E2F2, H4C3, MUTYH, ALYREF, TYMS, ZIC2, ETS2, INTS3, CCDC14, DLGAP5, LDB2, PNPLA7, DSN1, DKC1, A2M, STXBP6, RCAN1, MRPS17, CLEC3B, ENO1, LY6E, TOMM40L, RND3, KPNA2, NSDHL, CACYBP, S100A8, OAT, SKA1, POLA2, GFOD1, EXOSC7, KLHDC9, H1-0, TTK, KNTC1, ATP6AP1, CLN3, BOLA3, DUSP5, PKMYT1, PBK, MCM3, RFC4, ONECUT1, CENPN, STEAP4, PCNA, PITX1, CDK5, TEDC2, STMN1, TPI1, RMI2, AURKA, HMGB2, PCSK9, CBX3, BHLHE40, TMPO, SNX5, KIF23, TPD52L1, FADS1, IL18R1, GINS2, CD55, SACK1D, MELK, SELE, ZFP36, LAGE3, SMG7, STOM, BRD3, CKS1B, MCM5, GCA, CDCA7, BOP1, CPSF4, ATAD2, ADD3, AKR1C3, G6PD, CEL, CKAP5, MCL1, MCM6, CCNF, CCL25, MCM2, NPLOC4, CCNA2, BARD1, NSMCE2
Column: Supplementary_Data.xlsx-string_interactions_1-Table_SI_Protein-protein_interaction_networks_of_WGCNA_brown_module_genes_WGCNA_weighted_gene_co-expression_network_analysis
Caption: in the brown module were selected as hub genes in WGCNA. A PPI network (**Table SI**)  Supporting Data

Genes (335): PPFIBP1, PARP1, CENPF, HMMR, PARP12, ASPM, NCAPG, MAD2L1, SNRPB, JUNB, TRAF2, RMI2, TMPO, BCL9, HOXA13, HGFAC, MCL1, RETSAT, PTGS2, RPL39L, A2M, BARD1, MCM3, GADD45B, ZFP36, CCNA2, DYNLT2B, MT1A, RACGAP1, CENPV, ALYREF, PSMD2, BHLHE40, CALD1, TCIM, ANTXR2, TUBB, TIPARP, CHKA, BIN1, PRC1, CKS1B, TP53BP2, TMOD1, DNALI1, NUSAP1, PRIM1, CD55, ILF2, C1S, RND3, GBA1, MAP1LC3A, CBX2, TUBA1B, UQCRH, ACTL6A, MEP1A, SERPING1, MTMR7, TRIP13, CLEC3B, KNTC1, SLC26A6, CCT7, MUTYH, CTSB, SPNS1, SKAP1, IL18R1, PTPRF, DLGAP5, RASD1, ETS2, GSPT2, NEK2, CCND1, CCNF, G6PD, H4C8, MCM7, TUBG1, TROAP, CDK1, CDKN3, UBE2T, MAGED1, C1R, ACACA, HBA2, NME1, SCARA3, SERPINA1, SDF2L1, SPATA2L, FOS, PSMD10, ATP1A1, H2AZ1, PITX1, CHRD, PKMYT1, EGR1, UCK2, CKAP5, KIF4A, RNF144B, MPC2, HMGB2, PDE7B, NSMCE2, MCM6, BST2, EFTUD2, HMGN2, SKA1, NECAB3, KIF23, LY6E, MAFF, EXOSC7, PLOD3, CBX3, DNAJB11, PSMD4, PYROXD2, AGTR1, APEX2, GLA, ITPKA, RAD51AP1, HLTF, SETDB1, RPS7, SNRNP25, PTTG1, CKS2, DUSP23, CDK6, CDCA7, HAMP, SFN, CALM3, CDCA3, CPSF4, OAT, RETREG1, POLA2, H1-0, EXO1, CHEK1, SOCS3, AKR1C3, CSE1L, CD14, INPPL1, COMT, TTK, EXOG, SAC3D1, SNX5, TYMS, ATP1B1, NEDD4L, RRM2, BOLA2, LBR, MID1IP1, STMN1, CDK5, CEL, IFT25, RAD21, SALL4, FLAD1, PIM3, BLTP3A, SKP2, CSRNP1, H4C3, ATP5MC1, CDKN2A, EIF3B, CDT1, CDK4, DNAJC9, NRG1, STIP1, COMMD4, MYL6B, CKAP2L, POC1A, ENO1, CYP2E1, MYC, SWI5, CDK5RAP2, TOMM40, SLC23A2, KPNA2, PBK, FYN, HJURP, PNPLA7, DKC1, MT2A, POLQ, CDC45, E2F2, PKN3, SH3D19, MCM4, CDC20, PSRC1, GTSE1, MT1X, HEY1, CALU, SQLE, ABLIM3, CDCA5, KIF2C, RFC5, PACSIN1, CENPN, NCAPD2, ASF1B, CCNE1, LAGE3, ABCA8, TRAM2, SLC12A9, YBX2, ZBTB21, CDC25A, MT1F, PLAAT3, MAP2K3, TPR, MELK, ATAD2, PHYKPL, TUBA1C, ECT2, ENPEP, LDB2, FBXO5, CYC1, TMEM97, EPHA2, ABCD1, SELE, SACK1D, CCNB2, TOP2A, TBC1D2B, RPA3, ADM, HBB, ZC3H3, LAP3, CENPA, AP1S1, S100A8, MT1E, ADD3, FEN1, NNMT, RRM1, PSPH, CBR3, ID1, SAE1, TIMELESS, KRTCAP2, TK1, SMARCA2, TFDP1, MCM5, PCNA, DSN1, COCH, IGF2BP3, WSB1, CENPL, FBXO8, TPI1, GINS2, SUV39H1, DCTPP1, TNFRSF10D, CETN2, JUN, RNFT2, UBE2C, ADRA1B, AURKA, FANCG, CEBPD, DIRAS3, CENPM, TPX2, MAD2L2, TUBB4B, PLK4, NABP2, HSPH1, PSMB2, MT1M, PCSK9, CHTF18, RNASEH2A, RFC4, CDCA8, SF3B4, BOP1, BRD3, MYO5C, NPLOC4, CDC25C, SNRPF, HERC5, GLMP, TEDC2, PUF60, CHAF1B, NUP37, KIF20A, HAUS4, MCM2, HMOX1, CENPE, FIRRM, POLE2, RAD51C
Column: Supplementary_Data.xlsx-string_interactions_1-Unnamed_1
Caption: in the brown module were selected as hub genes in WGCNA. A PPI network (**Table SI**)  Supporting Data

Paper: PMC7403633
